Source: Rummagene, which extracts columns of genes from supplementary tables. Genes are given as human symbols even where the study used another organism, and not in the table's order.

Genes (516): AADAC, ABCC3, ACACB, ACAT2, ACCS, ACE, ACOX2, ACP1, ACSL1, ACSS2, ACTR10, ACVR1B, ADAM19, AKAP1, AKT3, ALDH9A1, ANAPC5, ANKZF1, ANTXR1, ANXA5, ANXA7, APPL2, ARFGAP1, ARHGEF10, ARHGEF2, ARID4B, ARID5A, ARL6, ASCC2, ASL, ATAD2, ATG13, ATG9A, ATL3, ATM, ATP1B1, ATP5MC3, ATXN3, AXIN1, BCOR, BCR, BDP1, BLTP1, BLTP3A, BNIP3L, BRCC3, BRWD1, BTK, C12orf75, C2CD2L, C9orf78, CAB39L, CACNA1H, CAMK2D, CAPN5, CAPZB, CASP10, CASP3, CBX4, CC2D1B, CCDC28A, CCDC68, CCDC82, CCDC88C, CCNF, CCNQ, CD79B, CD81, CD82, CD99L2, CDC123, CDC20, CDC42BPA, CDH1, CDK10, CDK12, CDK13, CDK5RAP2, CDKN2A, CENPO, CEP135, CEP72, CETN2, CFH, CHIC2, CHM, CIAO2A, CKAP5, CKB, CLCN7, CLDN15, CLIP1, CMTR1, COG3, COL3A1, COL4A1, COL9A2, COMMD10, COP1, CPLANE1, CPS1, CREBZF, CRYAB, CSK, CTDP1, CTDSP1, CTNNB1, CTNND1, CTR9, CUL1, CUL2, CUL3, DARS1, DBN1, DCK, DDA1, DDB2, DDX10, DDX39B, DDX3X, DDX54, DDX55, DGKZ, DHCR7, DHX30, DIAPH1, DIS3, DNAH14, DNAJC10, DNHD1, DNM2, DOCK6, DPP4, DYNC2H1, EBF1, EFNB2, EFR3A, EIF2AK4, EIF3I, EIF4E2, EIF6, ELOF1, EMC4, EML1, EML3, ENY2, EP300, EPB41, EPS15, ERH, ESYT2, ETV6, EXOC6, EXOC7, EXOSC1, EYA2, FADS3, FAF2, FAM120A, FAM120C, FANCL, FASTKD2, FASTKD4, FAT1, FBXL20, FBXO11, FBXO28, FBXO31, FCHO1, FLOT1, FOXP4, FRY, FSTL1, FTSJ3, GATA3, GBF1, GBP3, GCC2, GCN1, GFUS, GK, GLB1L2, GLG1, GMPPA, GNB5, GPI, GPR108, GPS1, HAUS1, HDLBP, HEPH, HERC2, HERC6, HEXB, HIF1A, HIRA, HLA-A, HLA-B, HMGB2, HNRNPA2B1, HNRNPC, HNRNPM, HP1BP3, HSPA4, HSPG2, HUWE1, IDH3B, IDUA, IFRD2, IFT43, IGSF9B, IL17RE, ING3, INPP4A, INTS6L, IPO7, IQCB1, IQGAP3, IRAK1, ITGA2, ITGAV, KANSL1, KATNB1, KDM3B, KDM6A, KEAP1, KIAA0040, KIAA0930, KIF22, KLF6, KMT2B, KMT2D, KMT5C, KPNA4, KXD1, LAMTOR4, LDB1, LDHD, LGR4, LLGL2, LMAN2, LNPK, LNX1, LRPPRC, LRRCC1, LTBP4, LTN1, LUC7L, LZTFL1, MACROD2, MAGED2, MAP3K2, MAP3K7, MAPK8IP3, MARK4, MBD1, MCL1, MEF2B, MEGF8, METTL17, MFN1, MFSD11, MIF, MIS18BP1, MMAB, MNT, MORF4L1, MOV10, MPRIP, MRPS15, MSH5, MSL3, MTCH1, MTCL2, MTFMT, MXI1, MYO1B, MYO1C, NADSYN1, NAE1, NAT10, NBN, NBR1, NCDN, NCOR2, NDRG2, NEDD4L, NEK6, NEO1, NF2, NFATC2IP, NIPBL, NLE1, NLRC5, NOL6, NONO, NOTCH1, NPHP4, NSD1, NSUN3, NSUN5, NUMA1, NUP153, NUP205, NUP214, NXF1, OCRL, OSBPL8, OSMR, PA2G4, PABPC1, PANK3, PANK4, PARP12, PARP4, PARVA, PBRM1, PBXIP1, PCGF2, PCIF1, PCMTD1, PDCD2, PDHB, PDK2, PDS5A, PELP1, PER1, PEX10, PFDN5, PFN1, PHF6, PHIP, PICALM, PIDD1, PIK3R1, PIM2, PJA2, PLPP5, PNPLA6, POLD2, POLE, POMGNT1, POT1, POU2F2, PPHLN1, PPIG, PPP1R10, PPP4R3A, PRC1, PREX1, PRKAG2, PRKCA, PRKDC, PROSER1, PRPF38B, PRR12, PSMD8, PTGES2, PTGS2, PTPN2, PTPN3, PUM1, RAB24, RAB34, RABGGTA, RANGAP1, RASGRP3, RASSF2, RB1, RBCK1, RBM4, RCOR2, REPS1, RILPL1, RIOK3, RMC1, RNASEH1, RNF217, RNF220, RNF40, RPL19, RPL23A, RPS12, RPS26, RPS6KA3, RPSA, RSBN1, RTF2, RTN4, RUFY3, RUVBL2, SAAL1, SATB2, SBF1, SBSPON, SEC61G, SELENOH, SELENOP, SEMA3C, SEMA3F, SENP2, SENP6, SGK1, SH2B2, SIPA1, SLC16A6, SLC25A39, SLC29A1, SLC35B4, SLC37A3, SLC41A2, SLMAP, SMAD1, SMAD2, SMARCA1, SMARCA4, SMARCA5, SMARCD2, SMC2, SNX11, SNX17, SON, SORL1, SQLE, SQSTM1, SRA1, SRRD, SRSF5, SSBP4, SSRP1, STAG1, STIP1, STK11, SYMPK, SYNGR2, SYVN1, TANK, TAPBP, TASOR, TASOR2, TBC1D10C, TBL1XR1, TBX3, TC2N, TCEAL1, TCF12, TCF3, TCTN3, TDG, TFAM, TLE2, TMEM127, TMEM131, TMEM131L, TMEM184C, TMEM222, TMSB4X, TMTC4, TNFAIP3, TNFRSF1B, TNRC18, TNS1, TOPBP1, TP53, TPT1, TRAM1, TRPM4, TRRAP, TSC1, TTPAL, TUFM, TULP3, TUT7, U2SURP, UBQLN1, UBTF, UBXN11, UGP2, UQCRC1, USF1, USF3, USP13, USP34, USP39, USP47, UTP4, VARS1, VLDLR, VPS11, VPS13A, VPS13B, VPS26A, VPS28, VPS51, VPS53, WDR18, WDR36, WDR41, WDR45, WWC1, WWP1, XAB2, XPO4, XPO7, XRCC3, XRCC6, YLPM1, ZC3H4, ZDHHC7, ZNF165, ZNF341, ZNF384, ZNF511, ZNF609, ZNF875, ZSCAN9
Column: 41388_2020_1614_MOESM3_ESM.xlsx-S2-Unnamed_4
Caption: splicing, using a background distribution built from ~4200 normal and cancer samples (Supplementary Table **1**)  Supplementary Tables

Genes (352): ABCD3, ACLY, ACTR10, ACVR2A, ADD1, AFDN, AGAP3, ALAD, ALDH3B1, AMPD2, ANKLE2, ANKS3, ANO9, ANXA5, AP1G1, APBB1IP, ARHGAP35, ARHGEF16, ARID1A, ARMCX6, ARPC1B, ATE1, ATG13, ATP5F1B, ATP5PO, ATP6V0C, ATXN10, AVIL, B2M, BDH2, BLNK, BNIP2, BRIX1, BTG1, BTK, C10orf88, C3, CACNB3, CASP6, CAST, CBX7, CCDC18, CCDC61, CD36, CD58, CELSR1, CEP164, CERK, CHD4, CHD8, CHMP2A, CKAP5, CLCN2, CLTA, CNN2, COCH, COL5A1, COPB1, CPLANE1, CRY1, CTCF, CTSZ, CXXC1, CYBRD1, CYRIB, DAB2, DDX5, DHX29, DHX36, DNA2, DNAJC8, DOCK1, DOP1B, DSC2, DYNC1I2, DYNLL1, DZIP3, EBAG9, EBF1, ECH1, EIF3D, ELL3, EMC6, ENC1, ENOX2, EPN1, EPS15, ERCC2, ERF, ERP44, FAS, FAU, FBH1, FBRSL1, FBXO34, FDPS, FERMT1, FKBP3, FLNB, FSTL3, FUBP1, FZR1, GALNT12, GAS6, GATA3, GBA2, GBP4, GCN1, GK, GMDS, GNB2, GOPC, GPR108, GPX4, GRHL1, GUF1, GYS1, HAUS4, HCFC2, HDAC2, HERC2, HERC4, HERC6, HGSNAT, HLA-B, HMGCR, HNRNPDL, HPS1, HSPA5, IFT27, IFT88, IGF2R, IGFBP4, IL4I1, INO80C, INPP4A, INPP5E, INPP5K, INSIG2, INTS1, INTS13, IPO5, IST1, ITGB4, ITPR1, JADE3, JAK3, JSRP1, KAT6A, KCNAB2, KIAA0319L, KIF13B, KIF26B, KMT2B, KMT2E, LAMA5, LAPTM5, LBR, LILRB4, LIMK2, LIPH, LLPH, LMTK2, LONP1, LPCAT1, LPIN2, LSG1, M6PR, MAN1B1, MAP1S, MAP4K5, MAT2B, MCM4, MDH2, MDM2, MED12, MED6, MEIS1, MEIS3, METTL17, MFSD1, MICU2, MIEN1, MLF2, MLLT10, MLLT6, MMS22L, MOB1A, MTFR1, MTMR3, MYH9, MYO1C, NADSYN1, NASP, NBR1, NCBP3, NCKAP1, NDUFB3, NECTIN2, NF1, NOD1, NOP14, NOP2, NPEPL1, NPRL2, NUP155, NUP160, PARN, PARP4, PARVB, PATJ, PBK, PDCD6IP, PEA15, PER1, PFKM, PHIP, PI4KB, PICK1, PIK3R1, PKDCC, PKP4, PLK4, PLXNA3, PNN, POLD1, POLD2, POLR2I, POLR2K, POLR3C, POLR3GL, PPIL2, PPP1R10, PPP6R2, PRELID2, PRKACA, PRMT2, PRPF6, PSIP1, PTEN, PTGES3, PTPN12, PTPN4, PTPRF, PUM2, PWP2, PYCARD, RAB11B, RAB1B, RABL6, RAN, RANBP1, RASA1, RASAL1, RBM10, RBM6, RELCH, RFXAP, RNF145, RPL13A, RPL18, RPL23A, RPL6, RPLP0, RPS25, RPS27A, RPS28, RPS6KA1, RRP9, RSF1, RTEL1, RTTN, S100A14, SAMM50, SARAF, SBNO1, SCAF4, SEL1L, SEMA4D, SERPINB8, SETD5, SGK1, SIAH2, SLC11A1, SLC48A1, SLC4A3, SLC52A2, SMAD2, SMAD4, SMAP2, SMARCA2, SMARCA4, SMCHD1, SMG1, SNAPC2, SNRPA, SNRPA1, SNX5, SON, SPPL3, SPTAN1, SRC, SS18L2, SSBP2, STAMBP, STAT1, STAT6, TADA1, TARBP1, TARBP2, TBCD, TCTN2, TDG, TEAD1, TFAP4, TGS1, TIAL1, TIMP2, TJP1, TLE3, TLN2, TMC4, TMEM87B, TMSB4X, TOMM22, TOP1, TRAPPC1, TRMT11, TRMT112, TTC31, TULP3, UBA3, UBA52, UBE2F, UBE2H, UROD, USP11, USP7, USP9X, VASP, VIM, VPS72, VSIG10, WDTC1, WIPI2, ZC3H18, ZDHHC6, ZMYM2, ZNF532, ZNF7, ZNFX1, ZW10
Column: 41388_2020_1614_MOESM3_ESM.xlsx-S3-Unnamed_4
Caption: splicing, using a background distribution built from ~4200 normal and cancer samples (Supplementary Table **1**)  Supplementary Tables

Genes (257): AARS1, ACLY, ACTL6A, ADCK5, ADORA2B, ALDH1L1, ANKRD49, ANXA2, APEH, APEX1, ARPC1B, ASS1, ATG4D, ATP5MF, ATRX, ATXN2L, BACE2, BAG1, BGN, BLK, C1orf56, CAPN13, CBFA2T2, CCDC57, CD22, CDC42EP4, CDKN2B, CFAP68, CLIP1, CLU, COL18A1, COL6A1, CORO1A, CORO1B, CRTC1, CSF3R, CSNK1D, CTSD, CUL2, DDX17, DDX20, DDX27, DNM2, DROSHA, EBAG9, ECSIT, EEF1D, EFEMP2, EGLN1, EIF2B4, EML4, EMP2, ENO1, EPN1, EPS8L2, EPSTI1, ERGIC2, ERRFI1, FAM174C, FAM234A, FAM3A, FAM3B, FAM53B, FARP1, FGD1, FRS3, GANAB, GART, GAS7, GGNBP2, GLB1, GLUL, GOLGA4, GORASP2, GPC1, GPNMB, GRK3, GTF2IRD1, GUK1, HINT2, HIRA, HOXB6, HSD17B10, HUWE1, IFT27, IGF2BP2, IL20RB, IL4I1, IL4R, INSIG1, INTS7, ITGAL, ITGB4, JOSD2, KCNMA1, KDM4B, KMT2E, KRABD3, KXD1, LBR, LCMT1, LGMN, LIG1, LONP1, LRBA, LTB, MAN1B1, MAP1LC3B, MAP2K2, MAP3K7, MAX, MBOAT1, MBP, MCM7, MDFI, MDH1, MICAL1, MICOS13, MIDEAS, MLXIPL, MMS19, MORC4, MOV10, MPPE1, MRC2, MROH1, MS4A1, MYL6, MYO10, MYRF, NAT9, NBEAL2, NCK1, NCLN, NCOA1, NCOA2, NCOA4, NDFIP1, NDFIP2, NES, NFYC, NGFR, NOP58, NREP, NUCB2, NUP210, OFD1, PAN3, PARP1, PDGFB, PEX10, PFKFB2, PITPNM1, PKM, PLEKHM2, PLIN2, PNPLA7, POT1, PPDPF, PPP2R1A, PRKCSH, PSD4, PSMC5, PTK6, RAB5A, RABGGTB, RALGAPB, RALY, RBM39, RCBTB2, RELA, RGS1, RGS9, RHOD, RMDN1, RNASE4, RORC, RP9, RPL13A, RPL3, RPL30, RPL31, RPLP2, RPS16, RPS20, RPS25, RREB1, RRM1, RTEL1, SCD, SEL1L3, SENP7, SERPINB6, SGPP2, SH3BP4, SHARPIN, SLC16A6, SLC25A1, SLC25A4, SNRPE, SNRPN, SOS1, SPOPL, SPR, SS18L1, SULT1A1, SUPT6H, SURF1, SYDE1, TAF10, TARS2, TCF25, TENT2, TESC, THRA, TIMMDC1, TJP1, TLCD1, TMEM156, TMEM184A, TMEM214, TMEM54, TMEM62, TNRC18, TONSL, TPI1, TRAPPC2L, TRIM37, TRMT10B, TRMT44, TRMU, UBA52, UBE2D2, UBL7, UBR5, UGP2, UROS, USH1C, USP31, VPS51, WARS1, WDR11, WDR27, WDR37, WDR5, WDR90, WIPI2, ZC3H7A, ZC3H8, ZFAND2B, ZFP64, ZFYVE9, ZMYND8, ZNF276, ZNF317, ZNF48, ZWINT
Column: 41388_2020_1614_MOESM3_ESM.xlsx-S4-Unnamed_4
Caption: splicing, using a background distribution built from ~4200 normal and cancer samples (Supplementary Table **1**)  Supplementary Tables

Genes (50): ADAM15, ATP5F1B, B4GALNT4, BECN1, CNTRL, COMMD3-BMI1, FBRSL1, FBXO11, HSCB, IPO9, ITGB3BP, KIF2C, LAMA5, LLGL2, MAP4K5, MEAK7, MPP3, NCKAP1, NFXL1, NOP2, NUBP2, PAXX, PIM2, PRORP, RABGGTB, RANBP2, RB1, RBM10, RBM28, RPGR, RTTN, RXYLT1, SCYL2, SENP7, SHROOM1, SLC9A7, SMC3, SNX17, SRRD, STK11, TCAIM, TEX264, TMC6, TMEM14C, TPI1, UBE2A, VPS28, ZNF384, ZNRF3, ZSCAN18
Column: 41388_2020_1614_MOESM3_ESM.xlsx-S5-Unnamed_4
Caption: splicing, using a background distribution built from ~4200 normal and cancer samples (Supplementary Table **1**)  Supplementary Tables

Genes (347): ACD, ACSL1, ACTR1B, ADCK2, ADIPOR2, AGBL5, AGK, AGRN, AHI1, AIFM3, AKAP1, AKIP1, AKIRIN2, AKR1A1, ALG6, ALKBH3, ALPK1, ANK3, ANKHD1, ANKRA2, ANKRD26, ANKRD52, ANO8, AP3B1, AP4B1, APEH, APEX1, ARFGEF1, ARFRP1, ARHGEF10L, ARHGEF16, ARV1, ATAD3B, ATF7IP, ATM, ATP1A1, BAP1, BBS9, BCAP29, BCL2L13, BCL9, BHLHE41, BIRC6, C1D, CAMK1, CAMKK2, CBFB, CCAR2, CCNI, CCT6A, CD151, CD37, CD63, CD9, CDC16, CDH6, CDK20, CDK5RAP3, CDKN1A, CENPM, CENPO, CEP162, CHD2, CHPF, CIC, COL27A1, COL5A1, COMMD7, COPB2, CORO1A, CORO1C, CRACR2B, CREBBP, CRIP1, CRTC2, CSF3R, DAPK1, DCAF12, DCAF15, DCLRE1C, DDB1, DENND1A, DENND2B, DNAAF10, DYNC1I2, DYNC2LI1, ECE1, ECHDC2, EED, EEF1A1, EFNA4, EGLN2, EIF2AK1, ELMO3, EPS8, ERBB3, ERCC5, ERGIC3, ESYT2, ETV6, FANCG, FBXO11, FBXO9, FES, FHIP2A, FHOD1, FLCN, FLNA, FLOT2, FN1, FRYL, FUBP1, FXYD5, FYRD1, GAPDH, GDI2, GFUS, GIT1, GLA, GMPS, GNA13, GNPAT, GPAM, GPR107, GRAMD2B, GTF2E2, GTF2IRD1, H3-3B, HAUS1, HDAC6, HDLBP, HIPK2, HLA-B, HLA-DMA, HMCES, HMGXB4, HNRNPH1, HTT, HYI, IARS1, ICAM2, IDH1, IFNAR1, IFT172, ING3, IRF1, IRF2, ITGAV, ITPRID2, KCTD21, KDM6A, KHDC4, KLF2, KRT7, KXD1, LDB1, LIN9, LRBA, LTV1, LUC7L3, MAPKBP1, MATR3, MCM7, MCUR1, MED25, METRN, MFSD1, MGA, MIF, MLLT1, MRPL18, MRPL39, MRPL9, MRS2, MYH10, N4BP2, NAA15, NAPA, NCSTN, NDRG2, NDUFB6, NEURL4, NOAZFP, NOB1, NPEPPS, NQO2, NR2C1, NSG1, NT5C3A, NTPCR, NUF2, NUP205, NUP98, OCEL1, P4HB, PAFAH1B1, PAIP2, PARN, PARP4, PBRM1, PCLAF, PCMTD2, PCNX3, PDLIM1, PDXK, PFDN6, PGAP6, PGM1, PHACTR2, PHF8, PHLDB1, PI4KA, PIF1, PIGO, PIP5K1C, PKN1, PKP3, PKP4, PLA2G4B, PLCB1, PLD3, PLEKHA6, PLK1, PLP2, PNKD, PNPLA4, POLD1, PON2, POU2AF3, PPIL6, PPL, PRDX1, PRPF39, PRRG4, PSMB7, PTGFRN, PTPA, PTRH2, PWP1, PWWP2A, PYROXD1, QTRT1, RAB28, RABGGTB, RAC1, RAP1GDS1, RASGRP2, RASSF4, RB1, RBM33, RBM34, REPS2, REV3L, RFX1, RGL3, RGS12, RINT1, RNF167, RNF213, RORC, RPL11, RPL5, RPL8, RPS25, RRM2, RTEL1, RTKN, RXRB, SAMHD1, SASH3, SCAMP3, SCLT1, SCYL1, SEC24B, SELENOH, SERINC3, SERPINA1, SETD5, SH3RF2, SIDT2, SIN3A, SLC25A10, SLC25A12, SLC25A23, SLC35H1, SLC67A1, SMARCC1, SMC1A, SMC2, SMG7, SND1, SNRNP40, SNX25, SOX13, SPEN, SPRING1, SQSTM1, SRCAP, SRPRA, SRSF3, SSBP3, STAT3, SUGT1, TARS2, TBL1XR1, TCHP, TFDP1, TFF3, THUMPD2, TIMELESS, TIMM44, TMC6, TMEM63B, TMEM8B, TMSB10, TNK1, TOMM6, TOR1A, TP53, TRA2A, TRAPPC1, TSC2, TXNL1, TYMS, UBE3A, UBE3C, UBE4A, UNK, UPF1, UQCRH, USF1, USP1, USP34, USP4, UTP18, VDAC2, VIPAS39, VPS26A, YTHDF1, ZC3H14, ZDHHC13, ZFP36L1, ZMPSTE24, ZMYM2, ZNF143, ZNF236, ZNF461
Column: 41388_2020_1614_MOESM3_ESM.xlsx-S6-Unnamed_4
Caption: splicing, using a background distribution built from ~4200 normal and cancer samples (Supplementary Table **1**)  Supplementary Tables

Genes (283): ACTR10, ACVR2A, ADD1, AFDN, AKIP1, AKIRIN2, AKR1A1, ALAD, ANK3, ANKHD1, ANO9, AP4B1, ARFRP1, ARHGAP35, ARHGEF16, ARMCX6, ATAD3B, ATE1, ATF7IP, ATG13, ATXN10, AVIL, BDH2, BLNK, BNIP2, BTG1, BTK, C10orf88, C3, CAMK1, CASP6, CBFB, CCAR2, CD58, CDK20, CDK5RAP3, CDKN1A, CERK, CHD2, CHD8, CIC, CLCN2, CLTA, COL27A1, COL5A1, CREBBP, CRTC2, CYBRD1, DAB2, DCAF12, DCLRE1C, DHX29, DNA2, DOCK1, DOP1B, DSC2, DYNC1I2, DYNC2LI1, DZIP3, EBAG9, EBF1, ECH1, EFNA4, EGLN2, ELL3, ELMO3, EPS15, ERBB3, ERCC2, ERF, FAS, FBH1, FBXO11, FERMT1, FES, FKBP3, FN1, FRYL, FUBP1, GALNT12, GBP4, GCN1, GK, GLA, GOPC, GPAM, GPR108, GPX4, GTF2E2, GYS1, H3-3B, HAUS4, HDAC2, HERC2, HERC4, HGSNAT, HLA-B, HNRNPH1, IARS1, ICAM2, IFT88, IGF2R, IGFBP4, INPP5E, INPP5K, INTS13, IRF1, IRF2, IRF9, IST1, JADE3, JSRP1, KAT6A, KDM6A, KIAA0319L, KIF13B, KIF26B, KLF2, KMT2B, KXD1, LAMA5, LBR, LLPH, LMTK2, LONP1, LPIN2, LRBA, MAN1B1, MAP1S, MAT2B, MATR3, MCM4, MDM2, MED6, METTL17, MFSD1, MGA, MIF, MLF2, MLLT10, MMS22L, MTMR3, MYO1C, NASP, NBR1, NCKAP1, NDUFB3, NECTIN2, NF1, NOAZFP, NOB1, NOP14, NPRL2, NQO2, NR2C1, NUF2, NUP155, NUP160, PAFAH1B1, PARP4, PARVB, PATJ, PCMTD2, PDLIM1, PDXK, PFKM, PGM1, PHACTR2, PHIP, PICK1, PKP3, PKP4, PLD3, PNPLA4, POLD1, POLD2, POLR2I, POLR2K, POLR3GL, PON2, PPL, PPP1R10, PRELID2, PRKACA, PRMT2, PRPF39, PRPF6, PRRG4, PTEN, PTGES3, PTGFRN, PTPA, PTPN12, PTPRF, PTRH2, PWP2, PWWP2A, PYCARD, RAB28, RABL6, RAN, RBM10, RELCH, RFX1, RFXAP, RGS12, RNF213, RPS25, RRM2, RRP9, RSF1, RTEL1, RTKN, RTTN, S100A14, SCAF4, SERPINB8, SETD5, SGK1, SIAH2, SIDT2, SLC25A12, SLC25A23, SMAD2, SMAD4, SMAP2, SMARCA2, SMARCA4, SMCHD1, SNAPC2, SNRPA, SNX5, SON, SOX13, SPEN, SPPL3, SPRING1, SPTAN1, SRC, SS18L2, SSBP2, STAMBP, STAT3, STAT6, SUGT1, TBCD, TDG, TEAD1, TFAP4, TGS1, THUMPD2, TIAL1, TIMELESS, TIMM44, TJP1, TLE3, TMC4, TMEM8B, TMSB4X, TOP1, TOR1A, TP53, TRA2A, TRMT11, TRMT112, UBA52, UBE2H, UBE3A, UBE4A, USP7, USP9X, VASP, VDAC2, WDTC1, WIPI2, YTHDF1, ZC3H18, ZDHHC13, ZDHHC6, ZFP36L1, ZMYM2, ZNF143, ZW10
Column: 41388_2020_1614_MOESM3_ESM.xlsx-S9-Unnamed_3
Caption: splicing, using a background distribution built from ~4200 normal and cancer samples (Supplementary Table **1**)  Supplementary Tables

Paper: PMC7892346 (part 1 of 3)
